Paper: PMC10570769
Gene lists read by software from the paper's tables and supplementary files (Rummagene). Names were converted to human gene symbols, whatever the organism studied; row order is not kept.

Column: CTM2-13-e1431-s001.xlsx-Table_S6-Table_S6_Kinase-substrate_enrichment_analyses_KSEA_in_Chen_cohort
Caption: We utilized multi‐omics data from the Chen cohort 7 (Table **S1**)  Supporting Information  Click here for additional data file
Genes (205): AAK1 ABL1 AKT1 AKT2 AKT3 ALK ARAF ATM ATR AURKA AURKB BCR BLVRA BMX BRAF BRSK1 CAMK1 CAMK2A CAMK2B CAMK2D CAMK4 CAMKK1 CDC42BPA CDC7 CDK1 CDK14 CDK16 CDK19 CDK2 CDK3 CDK4 CDK5 CDK6 CDK7 CDK9 CHEK1 CHEK2 CHUK CILK1 CIT CLK1 CLK2 CSNK1A1 CSNK1D CSNK1E CSNK2A1 CSNK2A2 CSNK2B DAPK1 DAPK3 DYRK1A DYRK1B DYRK2 EEF2K EGFR EPHA2 FER FGFR1 FGR FYN GRK2 GRK3 GRK5 GRK6 GSK3A GSK3B GTF2F1 HCK HIPK2 IKBKB IKBKE INSR IRAK1 JAK2 LATS1 LATS2 LCK LIMK1 LIMK2 LMTK2 LYN MAP2K1 MAP2K2 MAP2K3 MAP2K4 MAP2K6 MAP2K7 MAP3K1 MAP3K10 MAP3K11 MAP3K2 MAP3K3 MAP3K5 MAP3K6 MAP3K7 MAP3K8 MAP4K3 MAPK1 MAPK10 MAPK11 MAPK13 MAPK14 MAPK15 MAPK3 MAPK6 MAPK7 MAPK8 MAPK9 MAPKAPK2 MARK2 MARK3 MET MKNK2 MOS MTOR MYLK NEK2 NEK6 NEK9 NLK NUAK1 NUAK2 OXSR1 PAK1 PAK2 PAK4 PBK PDGFRB PDK1 PDK2 PDK3 PDK4 PDPK1 PIK3CA PIK3CD PIM1 PIM2 PIM3 PKM PKMYT1 PKN1 PLK1 PLK2 PLK3 PLK4 PRKAA1 PRKAA2 PRKACA PRKCA PRKCB PRKCD PRKCE PRKCG PRKCH PRKCI PRKCQ PRKCZ PRKD1 PRKD2 PRKDC PRKG1 PRKG2 PTK6 RAF1 RET RIPK1 RIPK3 ROCK1 ROCK2 RPS6KA1 RPS6KA3 RPS6KA5 RPS6KB1 RPS6KB2 SGK1 SGK3 SIK1 SMG1 SRC SRPK1 STK10 STK11 STK25 STK3 STK38 STK38L STK39 STK4 SYK TAF1 TBK1 TESK1 TGFBR2 TLK1 TNIK TRPM7 TTK UHMK1 ULK1 ULK2 VRK1 WNK1 WNK2 WNK3 YES1
